Source: Rummagene, which extracts columns of genes from supplementary tables. Genes are given as human symbols even where the study used another organism, and not in the table's order.

Genes (28): NF1, RAPGEF1, PLCE1, XYLT2, GARNL3, RAP1GAP, SYNGAP1, RERG, RASGRP1, RERGL, TSC2, SSR2, RRAS, KNDC1, RIT1, ERAS, RAPGEF5, GAPVD1, RASL12, RALA, SIPA1, RHEB, RASA1, RAP2A, RALGAPA1, RGL1, MRAS, RAPGEFL1
Column: gkr154.nxml--Unnamed_0
Caption: other high-quality annotated organisms, including zebrafish, fly and worm, are also presented for comparison (**Table 2**)  Number of Ras switch homologous genes detected in human, mouse, rat, zebrafish, fly and worm genomesRASL10A102TSC2IQGAP1PLCE1

Genes (62): SSR2, RALGAPA1, SIPA1L1, RAPGEF3, RASA3, RAPGEF5, RAP2A, SIPA1L2, RERG, RASL11B, RASGRF1, RAPGEF1, NRAS, RAPGEF2, RASAL3, RAP1A, RASL10B, KRAS, RHEBL1, DIRAS3, XYLT2, GAPVD1, NKIRAS1, RALGDS, REM2, SYNGAP1, RRAS, RASGRP4, RAPGEFL1, RIT1, RHEB, IQGAP3, DIRAS1, RASAL1, NF1, ERAS, IQGAP2, DAB2IP, RASD2, RALA, GARNL3, RASL12, RALGPS2, RASGRP1, SOS1, RGL4, RAP2B, RGL1, GEM, RAP1GAP, RGL2, RASA4, KNDC1, RRAD, RASGEF1C, RASGEF1B, RASGRP2, RGL3, RASA1, SIPA1, MRAS, RERGL
Column: gkr154.nxml--Family

Genes (40): RAPGEFL1, RAPGEF6, REM1, RHEB, RIT2, RASL11A, GAPVD1, RALB, RASGEF1A, RASL12, NKIRAS2, NF1, SOS2, GARNL3, RASGRF2, RASA1, ERAS, KNDC1, HRAS, RAPGEF5, RAP1B, RAPGEF4, RAPGEF1, RASD1, RGL1, RASAL2, DIRAS2, RAP1GAP2, PLCE1, MRAS, RASGRP3, SIPA1L3, RASA2, SSR2, RERG, RALGPS1, RAP2C, TSC2, RRAS2, RERGL
Column: gkr154.nxml--Subfamily

Paper: PMC3141262
